Paper: PMC11272612
Gene lists read by software from the paper's tables and supplementary files (Rummagene). Names were converted to human gene symbols, whatever the organism studied; row order is not kept.

Column: DataSheet_1.docx-0-224_basement_membrane-related_genes
Genes (45): ADAM9 ACAN ADAMTS3 COL6A3 ADAMTS18 COL7A1 ADAMTS13 AMELX COL9A2 AGRN COL4A4 ANG COLQ COL12A1 CERT1 CTSA ADAMTS2 CST3 AMTN COL4A1 COL4A5 DCC COL9A1 COL4A2 DAG1 ADAMTS17 COL5A1 COL4A6 COL18A1 CD151 ADAM17 COL13A1 COL6A1 COL2A1 DCN COL8A2 ADAMTS10 BGN COL4A3 ADAM10 COL6A2 COL9A3 COL17A1 CTSB CTSD

Column: DataSheet_1.docx-0-224_basement_membrane-related_genes_1
Genes (45): MMP2 GPC3 LAMA1 DDR2 ITGA6 ITGB6 FBN2 ITGA8 LAMA2 ITGA3 ITGB3 ITGA2B LAMC3 MUSK FBLN1 FRAS1 MMP21 LOXL1 EFEMP1 ITGB2 LAMA4 LAMB1 FREM2 LAMB3 HSPG2 GPC6 ITGA7 EFEMP2 LAMA3 MMP14 GPC4 FN1 FBN1 MMP1 ECM1 FBLN5 LAMB2 NTN1 FREM1 ITGB4 HMCN1 LAMC2 P3H1 MPZL2 FGF9

Column: DataSheet_1.docx-0-224_basement_membrane-related_genes_2
Genes (45): TGFB1 SMOC2 EGFL6 ADAMTS16 ADAMTS6 ROBO3 ADAMTS9 ADAMTS19 USH2A TGFB2 TIMP3 TENM3 ADAMTS8 ADAMTS1 COL28A1 CSPG4 RPSA ADAMTS20 SPARC TGFBI ADAMTS14 PTPRF TNC TENM4 VCAN CCDC80 COL8A1 SMOC1 COL14A1 SMC3 DDR1 ROBO2 CD44 ADAMTS7 TLL1 ADAMTS4 PXDN SERPINF1 ADAMTS15 COL15A1 ROBO4 BCAN P3H2 ACHE ADAMTS5

Column: DataSheet_1.docx-0-224_basement_membrane-related_genes_3
Genes (45): ITGB7 HAPLN2 ITGAX ITGA5 MEP1B LAMB4 LUM HMCN2 MEGF9 EVA1C MMP17 FBN3 ITGB1 MMP26 MEGF6 HAPLN1 ITGA1 ITGA2 EGFLAM GPC1 ITGAM MATN1 FMOD MEP1A ITGA10 EVA1A FBLN2 ISLR LAD1 GPC2 LAMA5 LAMC1 GPC5 ITGB8 LOXL4 ITGA9 MMP7 LOXL2 ITGAV EVA1B MATN2 MATN4 ITGA4 ITGB5 FREM3

Column: DataSheet_1.docx-0-224_basement_membrane-related_genes_4
Genes (44): NPNT OPTC SPOCK3 TINAG NELL1 THBS2 TIMP2 OGN RECK MMRN2 PODN PTN VWA1 SDC4 SPON1 TENM1 VTN NID1 UNC5B UNC5A SEMA3B SLIT3 UNC5C SPON2 TIMP1 UNC5D TENM2 NID2 THBS1 SPARCL1 SDC1 SLIT2 TINAGL1 ROBO1 PXDNL THBS4 NTN4 SLIT1 SPOCK1 PAPLN SPOCK2 POSTN PHF13 NELL2

Column: DataSheet_1.docx-1-Gene
Genes (6): CTSA ADAMTS5 MEP1A MMP1 ROBO3 CD151
